Gene lists read by software from the paper's tables and supplementary files (Rummagene). Names were converted to human gene symbols, whatever the organism studied; row order is not kept.

Genes (9): ALKBH5, FTO, METTL14, METTL16, METTL3, METTL5, VIRMA, WTAP, ZCCHC4
Column: 10020_2025_1254_MOESM1_ESM.pdf-24-Feature_1

Paper: PMC12085027
